Paper: PMC10524340
Gene lists read by software from the paper's tables and supplementary files (Rummagene). Names were converted to human gene symbols, whatever the organism studied; row order is not kept.

Column: v319.xml-Table_1-GPCR
Genes (34): ADORA2A, ADORA2B, ADORA3, ADRA1A, ADRA2A, ADRB1, ADRB2, ADRB3, C5AR1, CCKAR, CHRM1, CHRM3, CHRM5, CNR1, CNR2, DRD1, DRD2, DRD4, DRD5, FSHR, GALR1, GLP1R, GPR15, KISS1R, MC3R, MLNR, NPSR1, NTSR1, OPRK1, OPRM1, PTH1R, S1PR1, S1PR4, TPR
